Paper: PMC6389004
Source: Rummagene, which extracts columns of genes from supplementary tables. Genes are given as human symbols even where the study used another organism, and not in the table's order.

Column: OTT-12-1401-182525-1.docx-0-RPL10
Caption: 92 target genes were predicted. Detailed information on miR-4792 target genes is shown in **Table S1**
Genes (22): ACSBG1, AKIRIN1, COX6A1, FOXC1, GABRR2, GRPEL2, GSR, HDIP1, IGF1R, MORF4L2, NEDD4L, NME2, PGAM5, RAB40C, RNF185, RPL10, RRM1, SAA1, SHISAL1, SLC9A8, STX6, TG

Column: OTT-12-1401-182525-1.docx-0-ICOSLG
Caption: 92 target genes were predicted. Detailed information on miR-4792 target genes is shown in **Table S1**
Genes (22): ABCB5, ASB6, BPTF, CLSPN, COX15, CPA4, FANCF, GPR75, PEX11B, PIGP, PVR, RAB3D, RUNX1, SNAP47, SPARC, SPRING1, SRM, SYN3, TET3, TMEM94, ZBTB46, ZNF860

Column: OTT-12-1401-182525-1.docx-0-GALNT2
Caption: 92 target genes were predicted. Detailed information on miR-4792 target genes is shown in **Table S1**
Genes (20): ANKFY1, ATXN1L, CD226, CDKN2B, CENPM, CFAP77, CRABP2, ELK1, EMC1, EPN2, FBXL18, FGFR1, GALNT2, GAN, HDAC5, HIC2, HS6ST1, SERINC1, TBC1D13, ZDBF2

Column: OTT-12-1401-182525-1.docx-0-LMNB2
Caption: 92 target genes were predicted. Detailed information on miR-4792 target genes is shown in **Table S1**
Genes (22): CARD6, COX19, GLP2R, NACC2, NFIC, NLGN2, OR2A4, POLL, RAD51, RNF11, RPL24, SCN4B, SETD7, SLC27A4, SPRYD3, TNFAIP1, TOMM40, TSPAN31, TTLL12, ZC3H7B, ZNF347, ZNF609
